Paper: PMC9640834
Gene lists read by software from the paper's tables and supplementary files (Rummagene). Names were converted to human gene symbols, whatever the organism studied; row order is not kept.

Column: Table_3.xlsx-Sheet1-necroptosis_gene; Table_5.xlsx-necroptosis-related_DEGs-Necroptosis_genes
Caption: Kyoto Encyclopedia of Genes and Genomes database (KEGG, https://www.kegg.jp/ ) by searching “necroptosis” ( **Supplementary Table 3**)  Click here for additional data file
Genes (261): HSP90AA1, H2AC25, USP21, SIRT3, FTL, CASP1, H2AC7, CHMP2A, MACROH2A2, H2AC8, CHMP6, FKBP1A, ALK, MAPK10, PLA2G4F, FASLG, H2AC12, BNIP3, PTGES3, TERT, RB1, IFNB1, MYC, STAT4, BACH2, PLA2G4B, IPMK, IL33, SMPD1, PLA2G4D, MAPK14, DIABLO, USP22, FNDC4, IFNA16, IFNGR2, H2AC21, PGAM5, DAPK1, EIF2AK2, CYBB, IFNG, VDAC1, SP1, SLC39A7, TNFRSF1B, CASP6, CXCL5, RNF103-CHMP3, JAK3, STING1, STAT1, MERTK, CHMP5, IFNA21, DNMT1, IDH1, TP53, TNFRSF21, IFNA7, FLOT2, ADAM17, IFNGR1, PARP1, IFNA13, FNDC5, SPATA2, LEF1, APP, H2AC17, HSPA5, CAMK2D, RIPK3, SHARPIN, H2AJ, STAT5A, NFE2L2, KLHDC10, PLA2G4C, FTH1, MAPK8, H2AC4, MPG, CFLAR, SLC25A31, HSPA4, PPID, SQSTM1, JAK1, TRAF2, NFKBIA, HTRA2, IFNA5, H2AC19, SIRT6, GJB1, IFNA1, GATA3, TXN, CAMK2B, PDCD6IP, PRKAA1, PLA2G4A, RNF31, IDH2, NAT2, SLC25A4, CASP8, H2AZ1, PGLYRP1, SFTPA1, CAPN2, H2AC1, TYK2, GLUD1, PLA2G4E, JAK2, IFNA10, TSC1, PRKAA2, TICAM1, MAP3K7, XIAP, STAT6, IL1B, ITPK1, GLUD2, PYCARD, SLC25A6, TLR3, SLC25A5, STAT3, HSP90AB1, CHMP1B, BCL2L11, CAMK2G, HMGB1, AXL, ID1, H2AZ2, STAT2, H2AC20, MLKL, TNF, PYGM, FAS, GSDMD, TNFRSF10A, CHMP1A, CYLD, SLC25A37, IFNA8, BIRC2, H2AX, HAT1, TNFSF10, CD274, H2AC13, ALOX15, TRIM11, H2AC15, PPP1R3G, TRADD, H2AB3, H2AC14, RBCK1, H2AC18, AIFM1, EGFR, TRPM7, CHMP4C, OTULIN, UCHL1, VPS4A, PYGL, JMJD7-PLA2G4B, TICAM2, H2AB1, NGFR, TIMM50, TNFRSF10B, CHMP3, MYCN, CHMP7, IL1A, IFNA17, MACROH2A1, BRD4, CHMP4A, TNIP1, STUB1, VDAC3, HDAC9, CHMP4B, SERTAD1, IFNAR2, H2AB2, VDAC2, RIGI, FAF1, BRAF, SIRT1, CDKN2A, MAPK9, GSK3B, IFNA6, CAPN1, TNFAIP3, PITPNA, CDC37, H2AC11, TNFRSF1A, TYRO3, EZH2, IFNA14, TRAF5, STAT5B, FLT3, PRKN, TLR4, GNLY, IRF9, TARDBP, AURKC, PANX1, PPIA, SPATA2L, BAX, IFNA4, UHRF1, BIRC3, CHMP2B, CD40, DNM1L, TNIP3, PLK1, IFNA2, FLOT1, METTL3, SIRT2, ZBP1, RIPK1, CAMK2A, ATRX, PYGB, NLRP3, GLUL, KLF9, CDK9, BID, H2AC6, RALBP1, BCL2, VPS4B, FASN, IFNAR1, H2AC16, TP53I3, PELI1, FADD, FMR1

Column: Table_5.xlsx-Venn_analysis_of_glioma_DEGs-TCGA_AND_GSE66354; Table_5.xlsx-necroptosis-related_DEGs-glioma_DEGs
Caption: analysis, among which 13 were upregulated and 12 were downregulated ( Figure 1D and **Supplementary Table 5**)  Click here for additional data file
Genes (2023): PLCL1, IGFBP2, ISLR2, LYNX1, NMB, GOT1, FBXO34, CDS1, PPFIA2, TCERG1L, FKBP1B, EBPL, RRM2, MAP6D1, KLHL2, CAP2, PARP9, MYRIP, EMCN, KCNC1, STK33, PRKCZ, DHFR, STEAP2, ABCB9, ANO6, RUNX3, LUZP1, RNF175, LANCL1, GRIPAP1, STXBP5, NDEL1, CENPF, GPX8, SLC38A5, LRRC71, ZNF22, ST6GALNAC5, MATK, WDR49, SLITRK1, CENPE, HFM1, RHOC, SYNE2, ELOVL4, SERTM1, PSMB8, SMIM43, PLVAP, SLAMF8, SRBD1, TIMELESS, AGTPBP1, CDK1, RALYL, RBM47, DOCK9, TAGLN3, TTC7B, DNAJC5, GRM1, BMP1, NLRC5, BTBD10, APBA1, E2F7, SNCAIP, TRIM14, GNA13, ADAMTS8, KIAA0319, CCDC68, TBC1D30, LRRC8B, DZIP1L, RIMBP2, NDC80, NELL2, TTC9, MOAP1, GABRB3, CBLN4, SLITRK4, SLC26A7, SSR4, ANXA5, CYP26A1, STK32C, LCAT, HMGN1, RCAN2, PSD, GALNTL5, ATP6V1E1, TULP4, PEX5L, CD248, RTP4, ERI1, ZNF93, IGSF8, FRMPD4, SLC25A4, FAM228A, MAPK7, SLC2A13, RAVER1, PRKD1, KIAA0930, ARHGAP20, CELF4, RGS7BP, SH3BGRL2, RAB3A, CENPI, MFNG, HLA-DPA1, SEMA4A, SYT3, IKBIP, PM20D2, C7orf57, MAPK9, PPP4C, SMIM13, GALNT1, TRAPPC6B, TMEM204, KNTC1, KCNMB1, KIF21A, MGME1, YES1, SNCA, TNIP2, NKIRAS1, AMN1, ELN, NKAIN2, BCL11A, SYT12, EFHC1, XKR4, RAB11FIP4, CELF3, ATP6V0A1, ACTR3B, BOC, CASZ1, NPTN, PSD3, MTFR2, CSPG4, SLC25A1, CYBA, MAPK11, CDCA7L, HS3ST2, SLC25A23, CPNE5, NUAK1, GPX7, KNDC1, PRKCG, ITGA1, KIAA0040, TECPR2, EPDR1, COTL1, LRRCC1, LIMD1, ZWINT, CHST14, ZNF474, CPNE3, CELSR2, PSME1, OSBPL1A, RAD51, MAP7, CACNB1, IKBKB, TPRG1L, ERICH3, NGEF, GAS7, CCDC102A, PIP4K2A, PMP2, SYNE1, SMARCC1, RNASE2, ALKBH2, SHANK3, PIGZ, FABP3, CPLX2, SCG5, PPP1R3F, TTC23, CLN8, SAMD12, GPR176, LMTK2, AMIGO1, TEX9, FCGRT, AVPI1, MAPKAPK3, LINGO2, SLC45A1, BTN3A1, RAB13, BOK, NISCH, MAN2A2, GABBR2, NID2, KLC2, CNPY4, NAPG, PHKG1, LYPD8, PPP1R12C, BCL2L2, HCN1, APLP1, IFI44L, RFX2, TPBGL, GORAB, EIF4EBP1, TRPM2, BCL2L11, ICA1, RBFOX2, UHRF1, SYP, DNAJC27, THEMIS, SOWAHA, FBXO44, MAPRE3, TAF4B, CNGA3, TMEM235, MCM8, DSCC1, ATL1, CAMK1D, SPC25, UPP2, CNST, DGKB, PLGRKT, FBXO4, CFI, HMMR, BTN3A3, LRP10, RAB15, ANKFN1, CDH13, MCTP1, HELLS, CALY, KIFC2, CNN3, SDSL, CCDC177, GABRA2, CDK5R1, MFAP4, CCDC81, PCNA, CACNA1I, JPH3, LYZ, FEZF2, RACGAP1, RPS6KA4, NUP35, GALNT18, ZNF581, CYGB, EFNA3, ENKD1, ENTPD4, TAC3, ITGA4, NFIB, FAM131A, TUBB4A, UROS, CKAP2L, CRHR1, HMGB2, FANCG, HPGDS, STAT4, PPM1E, RGS4, CNNM1, SHISA8, ACOT7, CACNB3, OPTN, ELAVL3, CENPL, ANTXR2, TMEM216, RABGAP1L, TBR1, RECQL, GABRA5, MPP7, LRRC46, SIPA1L1, ABCA2, SPSB4, MBNL2, DHRSX, CMTM3, ANTXR1, ARHGDIG, C6orf52, VAMP2, COL8A1, MMD, RFC4, MYBL2, SYNJ2, REEP5, TP53I3, CX3CL1, KCNJ3, VSTM2L, NID1, HPRT1, BRSK2, NDRG4, ERAP2, TMEM132D, NUP160, ATP8A1, LYRM9, MAGEE1, HAPLN2, FANCD2, PLCH2, SRGAP3, AMPH, ITGA5, MCM3, LRRN4CL, ZBTB7A, LMNB1, PPP3R1, PRSS3, NT5DC2, CDCA2, GABRB2, CLEC2L, CACNA1D, SPARC, PRRX1, MAP4K2, SLC4A8, SGSM1, LDB2, ARHGAP42, BMP2, CAMK2G, SLC25A53, INPP5A, DUSP2, MAPK10, PROCR, LRRC7, PRRT3, RPP25, FRRS1L, PPP1R13B, SMAP2, LAIR1, HHATL, BRCA2, DPEP1, YPEL4, MELK, B4GALT6, TTC31, RIT1, PGP, B3GAT1, EPHA5, PNMA2, BCL11B, HPCAL1, CAMK2B, PTPRN, UCHL1, SIK3, CCNB1, QSER1, KIF2C, SPRYD3, ABCC4, ATRAID, LRFN5, MBLAC2, TRAF4, PFN1, TLCD2, IGFBP7, EHD3, PREPL, KCNAB1, WWTR1, LIMA1, RAP1GAP, MNS1, ARX, AZIN2, CPLX1, MAP3K10, SPOCK1, BSN, TGIF1, C12orf76, DOC2A, GNAI3, GPR137C, SV2B, PLD3, MSR1, DYNLT1, CTPS2, GALNT6, STK31, LAMA4, CHST9, UNC13A, YBX1, CAMK1G, ALDH1L2, RAPGEFL1, HLF, CLTB, HOOK1, KLHL3, C6orf118, ENPP2, MMP2, TREM1, LRR1, TENM2, RASAL1, LSM2, GPC2, YWHAG, SEC11A, GARIN5A, SH2D5, RANGAP1, PAK6, ARHGEF9, MSANTD1, SLC45A3, TESK2, HTR1E, HSPG2, PLP1, GLIS3, WDR47, PNMA6A, SEC14L5, RAP1GDS1, GRM2, MROH1, EPB41L4B, AJUBA, TSPAN6, ID3, HAUS1, GNAL, ANKRD34A, ADCY5, MAD2L2, TOP2A, ARL6IP6, CABLES1, RASGEF1A, ANXA1, PCDH19, PARP14, DDIAS, NFIA, IL10RB, PPP1R16B, MICU3, MAST3, KIF7, SLC26A8, SRCIN1, GRN, HLA-F, EEIG2, PDSS1, CNNM2, KCNQ5, BARD1, HYCC2, USP3, PRRG1, SYT1, SNCB, SRRM4, SH3GL3, AP3M2, NIPAL2, KIAA0513, CEP152, TUFT1, CPVL, CLMN, STK36, SIDT1, RP2, IRX3, HS6ST3, DUSP7, PRKACB, KCNH3, DRAM1, HAS2, TMEM218, PCGF2, USP12, CRLS1, NRM, MACROD2, S100A10, HCN2, TNFSF9, SLC15A3, NAP1L2, RAB40C, CEP55, VPS53, RORB, F2RL1, ERC2, DLEC1, MEF2C, ZNF540, PGM2, DPYSL3, IRX5, RFXANK, MORC4, SH3GL2, CDKN2C, GARNL3, FRMD4B, RIBC1, PHACTR1, CYP4X1, ATP6V1B2, PCDHB16, SLC43A3, CSRP1, EFHB, PTPRO, TSKU, SCAMP5, ADAMTS15, DGKQ, CRTC1, DTYMK, PGBD5, DSE, RFWD3, TSPYL4, VCAN, CPEB3, LIN7B, ERCC6L, ATOH7, PIK3AP1, PELI3, NPTX2, ZYG11B, STAR, FAM171B, CCDC85A, NACAD, NUPR1, AKAP5, RASGRP1, DISP1, MPPED1, SYT13, PITPNM2, LRRK1, CASP4, MUC1, PIN1, NAT1, PTPRN2, ABCC12, ENKUR, RAB42, VAMP1, ANP32B, DNAJC6, LGALSL, HECTD4, POLA1, MRAP2, CHIC2, BTBD9, CIMAP1B, GABRG2, STOX2, SVOP, BTN3A2, GREM2, PRKCB, LOXL2, CCDC3, NICN1, CCNA2, PRRT2, S100A4, ATP6V1D, LNX1, MAP1LC3A, NECAP2, LGI3, TET1, IQUB, CENPU, CPXM1, HKDC1, ZNF678, YWHAH, TUNAR, JAKMIP3, PITPNM3, CEP170B, ACVR1B, HTR2A, TMT1B, DYNC1I1, ECSCR, PLAU, RPS27L, FBXL18, TPX2, CDYL2, PPP1R14B, MSI1, MCM2, TLR8, NEUROD2, SEMA7A, RDH12, EPCIP, KLC1, TRIM59, DMTN, CKLF, RIMS1, CLSTN3, FJX1, ZMAT4, APOBEC3B, CKS1B, CA11, PCLO, MEX3A, SCN3B, PINK1, CTSC, AGBL2, TTLL7, GJC2, SYT5, ITPKA, CCDC40, PRDM2, ASPNAT, MOV10, ANK2, SIAH3, HS3ST4, ANLN, ABCA1, MAP2K1, TLL2, TMEM130, SYNGAP1, MYCBP2, NRGN, LDOC1, TRIM46, LMBRD2, APH1A, GINS3, GLIPR2, EGR3, PPP2R5B, EDNRA, NEDD1, S100A11, COL4A6, OXR1, CGREF1, TCF3, SLC25A12, PGM2L1, CHN2, LRP11, ADARB1, CDH8, EVI2A, GALNT14, CYLD, F2RL2, FGFBP3, ZFYVE9, BEX5, TRNP1, NAPB, MRAS, HOXB3, PPP1R9A, CBX7, CELSR1, LRRTM1, CDKL2, RAP1GAP2, WIF1, CACNA2D3, FOXJ1, ADAP1, INPP5J, TGFBI, STXBP1, TNFRSF19, BRWD1, BRI3BP, VAMP8, PPIC, USP31, CACNA1E, CXCR4, SNCG, RTN1, LRRN1, MADD, LDB3, ATP9A, NXT1, DACT3, CDK6, ORAI3, ATP6V1A, CCP110, SYN1, AGMAT, CFAP96, SCUBE2, SPOCK3, LPAR2, DBF4, TYRO3, EFR3B, AK5, ZER1, TFPI, MAFK, TCF19, PHYHIP, DGKZ, NUP37, TRAF3IP2, SLC12A5, CTNNAL1, ATRNL1, OSR2, CDH9, NDRG3, SLC32A1, HES6, SMAD1, E2F5, SLC24A2, SRGAP1, PRKX, FLNA, HYLS1, ZNF219, SLC7A7, TIPE1, ATXN7L3, ZFYVE27, CELF6, SNX30, CENPM, HTR7, PPP1R37, BAIAP2, IQSEC1, PXDN, MINK1, DNM1, TOLLIP, NME4, MEST, CHIC1, LZTS3, PAICS, SLC16A9, TPRN, CHST1, NUP205, PI4KA, ERMN, NALCN, FBN2, NEDD4L, ZNF667, SOCS2, HOXC4, C1R, PABPC4L, SLC7A14, SLC16A4, HSPA12A, GLDN, PRKAR1B, SAMD9L, SPTBN2, SYNGR3, CASP6, RPL22L1, JADE3, PSMB9, MTUS2, PPIB, GPRASP1, NTN1, PPP1R3B, EGFL7, ADRB1, DCAF6, FOLR1, KCND3, SLC25A14, STX1B, CALB2, WDR5B, KIF15, DNM1L, OPRK1, RAPGEF4, CD58, MAL, GAD1, PRMT8, VCPKMT, STON1, NMNAT2, KCNK1, TGFB1I1, CDCA8, LMO7, GAL3ST4, NOTCH1, ADAM23, IGSF6, PPP1R14C, ENO2, RBBP8, CROT, VSNL1, KCNC3, SYNPR, FOXM1, ABHD8, TRIM37, MMP9, CDH22, MBD6, HMGCLL1, BEX2, MYH7B, SNAP25, ANXA2, CRELD1, CACNB4, PRPH2, NUP107, GBP1, COL6A1, CD24, SH2D3C, TMOD2, AIM2, UNC5D, ABLIM2, WASF1, MTURN, CTSO, GALNT10, WLS, SLC22A15, CEP15, TAF7L, TTK, TACC3, PTP4A3, NAP1L5, LGI4, AK2, SGIP1, AURKB, IGFBP4, FKBP10, FAXC, OPCML, RND1, TAGLN2, GPR6, IQGAP2, NECAB2, FBXO2, STMN4, CCK, KIF18A, GAD2, RHOBTB2, CRH, PAFAH1B1, SLC48A1, MDFIC, SV2C, UBE2QL1, RUVBL1, MTMR9, CD99, BEGAIN, TP53INP1, AIFM3, MOB1A, STS, SPTB, NIPA1, PRDX4, POLR1H, IGSF9, PLCXD3, HMCN1, ANK3, BUB1B, RTN3, GABRA1, THBS3, ABCB7, CCKBR, KIF14, ASPA, PARM1, EPHB6, PRTG, KCNK9, TUBB2A, ZIC1, TNNI3K, PRKD3, TMEM38A, PPP1R12B, ZDHHC23, PRRC1, NEFM, KCNJ9, WSCD2, IDS, RIMS4, CNTLN, DIRAS1, GOLGA7B, CDK2, IL18BP, PEG3, KCNJ6, SPMIP4, CDK4, PCDH7, DDX60L, ZNF385B, BTN2A2, CASP1, DCAF12, WNT5A, DDX60, CYP46A1, LSM7, FA2H, RAB3C, STX1A, RBL1, UNC5C, ZNF559, FBXL15, SHCBP1, ANKRD34C, ECM2, HPR, BBS7, FXYD5, ADCY1, RGS7, FGF13, TP53I11, SLC47A2, CCDC160, ELK3, LAMB2, MGAT3, COL4A2, CAMKK1, PPP2R2C, SLC45A4, PDE1C, DRAM2, RAD51AP1, EML2, CCDC85B, PPEF1, INPP4A, CA3, SLC31A2, PLEKHF2, RREB1, GLRB, TBC1D24, KCNJ4, RYR2, DOCK5, DLGAP1, IMPDH2, CSRNP3, HRH3, LYPD1, HTR2C, ABTB1, RGS14, C1QTNF4, SEC61A2, TEKT1, RDH10, C2CD4C, MAL2, ARRB1, GAS2L3, DHCR24, CARD6, RCN1, RAPGEF2, DOK6, EPHA4, GBP3, NECAB1, ENTPD3, SGTB, RAB40B, LMO4, CCDC80, CAMTA2, THY1, STAU2, BRCA1, GNG5, NCALD, DDN, SLC6A17, NRXN3, SSX2IP, PRRG3, TRIM5, LRRC18, TPPP, QDPR, DDHD2, PSPH, PRCD, KCNV1, KCNC4, KCNN1, NXT2, ATP6V1G2, MST1, ETS1, ARHGAP44, RPS6KA2, INPP5F, MYOF, NPY1R, NBL1, WSB2, PTPN4, GABARAPL1, MSX1, CMTM6, RAB11FIP5, HECW2, FN1, MFSD6, STMN3, C1orf226, CAPN3, PRR18, NRSN1, VIM, PRICKLE1, GRAMD1B, FBLIM1, ANKRD33B, CAMKV, ZC3HAV1, LSM5, ST8SIA5, SAMD9, SIRPA, GLIS2, USP11, MAPRE2, CHD7, E2F8, ATP6V1H, NCS1, PTPRR, SPRN, PRKCE, GFOD1, ARHGAP32, MYT1L, HJURP, GRIN2A, TMEM125, PYGL, LPCAT4, CDC25C, DPH5, AGAP2, EEF1A2, CACNA1G, RPS6KL1, TRIM4, DNM3, PTK2B, SPTBN4, GYPC, FAM131B, KIAA1549L, FAM219A, SYNJ1, HSPA6, CD276, MAP1A, MAPRE1, FKBP7, MPEG1, SLC2A3, ICAM5, NOVA2, BUB1, SHANK1, LCP1, ELAVL2, TRIP10, CAMK2N2, MYRF, RAPGEF5, CCDC184, GALNT9, ZNF280B, IGSF10, MAST1, FCHO1, BIRC5, MR1, KCNQ2, YJEFN3, CHSY3, MEIS3, PAK3, ATP2B3, DLG3, GPAT2, EPB41L3, MKI67, PROS1, DLGAP2, CHRD, PDP1, PABPC1L, SLC35F3, PLEKHH1, ATP2B2, DNAAF3, ANG, MSI2, NOL4L, CORO2A, ATP1B1, CD63, FAAH, KIF20A, ITPR1, CNTN4, RBFOX3, HPCA, ENTPD6, RAB11FIP2, PTPRD, ATP8A2, TMEM63C, STYK1, CLIP3, PITHD1, TLR3, GLT1D1, MAN2B1, YPEL2, ADAM11, ENAH, KCNA1, COL28A1, FAM81A, CPNE9, CBX6, TNFRSF12A, SCN2A, SMO, CCDC50, CD48, STMN1, NUSAP1, RHOF, RUNDC3B, WDR7, PCSK1, FUT1, IBSP, SMIM17, AUH, PDIA4, NPL, ABCB4, SLC17A7, CTIF, SPINT2, HID1, ZNF217, AKAP11, OLFM3, PPP3CB, TSPYL2, PTK7, ZBTB20, MCM5, ST6GALNAC6, CKAP2, LIX1L, NDST3, CSTA, ENTREP2, VWA5B2, RNF135, PDLIM3, NFASC, GIMAP2, PRKCQ, CDH18, GUCA1A, SNAP91, RPRML, CDH11, IFIH1, DLG2, FHAD1, PNCK, PRKAR2B, NAP1L3, VANGL1, NCDN, DEPDC1, BDH1, NRN1, CACNA2D1, S100A2, CREB3L4, HOXA3, RNASEH2A, NCEH1, KLHL26, C1orf216, XK, DUSP3, FXYD7, TOM1L2, SMAD5, CALCRL, RHEBL1, ARL6, PIP5K1C, KCNQ3, KIF5A, LY6E, ACOT4, TTBK2, HDAC11, KIF4A, FSTL1, FBXL16, RGS18, DIAPH3, MYO5A, NEDD9, KIFC1, LRP5, ZCCHC12, RBP4, SYTL2, ARHGEF6, PCDH12, S1PR5, CXCL10, HLA-DMA, RBM43, CHEK1, APOM, CAV1, ESPL1, IFI35, PITPNM1, KIF3C, KIAA1217, DGKH, PPARGC1B, RTN4R, TPD52, BIN1, CFAP210, GPR22, HSPH1, CABP1, KCNAB2, ABI3BP, S1PR3, SOX3, BRSK1, ZNF311, LRRC73, MGP, TTBK1, NBEA, DPF1, PPFIA3, MPZL1, WDR76, ZFP36L2, TMEM74B, CASP2, TP53, MAD2L1, SCN8A, FERMT1, ARHGEF40, GLI2, CD93, CTSS, KIRREL3, PARD3B, DYNC2I2, DLGAP3, TUBB6, C1orf115, NES, DECR1, NPC2, HLA-B, DHX40, SLC27A4, NCOA7, FNDC9, OGDHL, ANGPT2, NUF2, PRAME, COL1A2, MYD88, FCGBP, HERC1, SDR16C5, ASPHD1, HEY2, CPEB1, ACTL6A, UBR3, NUDT1, FBXO5, ARPP21, TRIP6, SCAI, CLDN11, OXCT1, CDCA7, KCNMB4, CENPA, GNG13, CNP, PLTP, RPE65, KALRN, GNG3, ANO4, DNAJA4, TCTN1, JAKMIP1, PDPN, NCAPG, SYN2, CD44, LPP, CES4A, TUBA4A, GART, ZNF107, SLC39A1, SMPX, DTL, KCNJ2, LMTK1, NMI, ASCC3, IGDCC4, TGIF2, BHLHE22, CLCN4, CIMAP3, C3orf80, NKRF, SST, EPHX4, UNC5A, PPM1H, LRRC17, NCF2, RASGRF2, CAMK2A, MCF2L, LBR, P4HA1, SULT4A1, TMEM59L, SOX11, F2R, ZMYND10, RHBDL1, HECW1, LINGO1, MAP3K1, PYGO1, HIVEP2, GOT2, ZNF813, PDE1A, SH3BP5, MAP3K7CL, NAGPA, AACS, GDAP1, MICAL2, PCP4L1, UBE2C, MAP7D2, C2CD2L, ROGDI, LSM8, GDF15, CNDP1, CHRM3, NECAB3, MAG, VWA3B, POLE2, SORCS2, MDH1, TEAD1, LONRF2, PTGDS, FBXW7, RIN2, CACNB2, SMC4, OPN3, AURKA, NEGR1, APBB1, CARD8, UCP2, PGLS, CFAP107, TSPYL1, ZNF365, FANCE, ATP13A2, DCLK3, NEDD4, HENMT1, GLS, KCNJ16, TTC9B, DOCK3, DAB1, ZNF536, ANKS1B, RFPL2, TCF12, N4BP2, POP5, PARP4, CDC20, SULT1C4, DDX11, CREG2, NIPAL3, CENPK, MYPOP, CACNA1B, TMEM25, EFR3A, FZD7, STXBP6, PPP3CA, CDKN2D, TSPYL5, PALM, OSTC, SV2A, ACVR1C, SLC1A2, CCNB2, PRRG4, PLLP, LAMC1, GINS2, MS4A6A, C14orf93, CENPQ, ASPHD2, LSM11, IL17RD, PALLD, PCDH9, EPHA7, PPIP5K1, TNC, PPM1A, GNAZ, MTHFD2, C2orf68, PARPBP, TNFRSF10B, VIP, P2RX5, TBC1D9, BCL2L12, CDK5R2, LEF1, PPP4R4, RTN4RL1, PHEX, SP100, DTX3L, B3GALT2, CADPS, ERGIC3, MEF2D, ADAM9, CARNS1, EPHA10, DTHD1, ABHD4, PICK1, NOX4, CDK5, C11orf87, PLEKHA1, ARHGAP26, STOML1, SNRPG, IGFBP1, CHL1, MDK, PLEKHM3, ZNF677, TRIM3, WEE1, EGR4, NPTX1, KIF3A, SBF1, STMN2, YIF1A, MED20, SOX4, HHIP, GPR62, PIP5K1B, CLIC1, MASP1, VCAM1, CCDC102B, IPCEF1, DCAF13, ENPEP, CCND1, NEURL1, CACNG3, ZNF114, STRIP2, GBP2, FANCI, BORA, RBFOX1, NRIP3, CPNE6, SLC4A3, BRIP1, ACTN2, SH3GLB2, CDKN2B, DGKE, GABRA4, VIPR1, ASPM, TMTC1, CAMK4, IQSEC2, ADCYAP1, CDH12, RIMS3, SERPINI1, LDLRAD3, SLIT3, VSIG10L, CENPH, DNALI1, SLC5A11, CHRM1, GSKIP, GRIN1, CACNG8, NUDT14, CCDC15, NR4A2, GPR65, TRHDE, EDIL3, COL24A1, ELK1, PDK2, UBE2K, B4GALT4, CDC42EP4, IQSEC3, NECAP1, ROMO1, ESYT3, PKP4, NCAPH, NOS1AP, CD74, SEZ6L2, DISP2, KIF1A, DNAI3, DDX39A, PLK4, MRC2, USP18, CHCHD10, SCRG1, LPAR3, PANX2, PDXK, HABP4, TMEM160, DYNLT3, CYP26B1, NAGA, KCNIP4, PXK, COL4A1, DLG4, CHN1, HLA-DQA1, VAX2, SNRPE, TDRD6, CEND1, ARHGAP23, STC2, GRM5, SYT4, POFUT1, NELL1, TSPAN11, UNC13C, OLFM1, PBX3, PLP2, C6orf136, CNTNAP2, CCSAP, PTTG1, TCF7L1, TEF, RXFP1, AGTRAP, SPOCD1, ALDH8A1, SYNGR1, MPP2, DIRAS2, RTN2, FAM184A, THRB, GABRD, MFAP2, SUCLA2, CDKN2A, ODC1, PHF19, SLC26A4, TMEM39A, KIF18B, EZH2, UBE2O, DDIT4, CYFIP2, DTNB, ASF1B, PDGFC, KCNK12, PPFIA4, CXCL16, PACSIN1, ETS2, CEP72, SLC2A6, PBK, MCM10, MXRA5, ARPC5L, SCN1B, VANGL2, MAPK13, HSPB3, TRAM2, PPP1R18, TMEM151B, ZFYVE28, ZNF300, FIRRM, LACC1, PRKAA2, CALD1, SLC35F2, DEPDC1B, SYDE1, CYTL1, SORCS1, EPB41L1, REPS2, NDRG1, HMG20B, CADPS2, SYTL5, CDCA3, EPCAM, RCC1, CNKSR2, SLC8A2, TMEM45A, CD22, INMT, NT5DC3, RPH3A, NINJ2, LGI1, TRIB3, SEC61A1, STXBP4, AP3B2, RCOR2, ST8SIA3, ABCC3, SLC25A44, ULK1, JAG1, SNX32, FZD2, ST18, ANO3, SCIN, TROAP, PPP1R14A, KCTD16, SCN2B, CDT1, HPCAL4, NHSL1, BRINP1, KCNN2, SPRYD7, RUSC2, IGFLR1, CHI3L2, PDE1B, CDK18, TMEM151A, ABCG4, MTMR7, KLHL1, PCDHAC2, NAV3, HOMER1, KIF11, TMEM144, SHROOM1, FAM50B, SEMA4F, ITGB8, RNF128, EXOC6, CNTNAP1, BEX1, SLC17A6, NPAS1, GAS1, PDE4A, IGF2BP3, ATP1A1, CD200, GPRIN1, BTBD3, NEFL, NLK, PRPH, COL9A2, YPEL1, IFT56, HTR5A, CA9, NXPH2, EXO1, KCNA2, PTPN5, BCL7C, IGSF5, PDE2A, MEF2A, NCKIPSD, HOXB2, SLC6A15, HLA-DRA, NPAS2, DERA, IRX1, COX7A1, CASKIN1, SRPX2, MEX3C, A2M, MAP3K9, SLC30A3, GDA, MDFI, SIX5, ZNF501, ANKRD29, RUSC1, SLC9A6, GALNT13, CAMK2N1, TLN2, GUSB, PTPDC1, DLGAP5, BDNF, KIF5C, CRHBP, KRT222, CC2D2A, BAZ1A, WNT10B, PDYN, LOXL3, PPP1R9B, ADAMTS6, TMPO, MGAT5B, EXTL1, NPTXR, NWD2, DNAJB14, PLEKHA4, LARP6, PDLIM5, GPR83, SPNS2, SFRP4, SLC25A27, ME1, RELL2, IQGAP3, OPALIN, KIF23, CRYM, GNB5, STEAP3, PRIM2, RAB27B, WDR38, KCTD1, CELF5, FAIM2, NYAP1, CHD5, VAT1, RASD2, RAB26, NPY, CRIP1, CSRP2, MYC, CNTN2, TRIM21, PAK1, PHLPP2, MAPK8IP2, B3GNT4, SNPH, MCM7, MAML2, TCEAL7, ANKH, MAP2K4, MVB12A, NEUROD6, ANGPTL2, CHD3, R3HDM1, TKTL1, SLFN12, FAM111A, SLC25A22, ARHGAP12, NCF4, TANC1, RAB6B, HSD17B10, IL12RB2, MAPK8IP3, OIP5, DDAH2, SERPINH1, ZNF558, RUNDC3A, NPM2, PCDH18, PNMA3, ENC1, PLXNA2, LHX6, LRFN1, MAFG, BASP1, RBM11, KCTD4, TMCC2, MLLT11, ASIC2, CAMKK2, CD151, ABHD14B, MTTP, INF2, TLR5, JPH1, GNAI1, MCHR2, LOX, CDCA4, LRTM2, PIANP, CAMK1, NOTCH2, KCNG3, LMTK3, GRM3, TMX1, CRISPLD1, RIPK2

Column: Table_5.xlsx-necroptosis-related_DEGs-necroptosis-related_DEGs
Caption: analysis, among which 13 were upregulated and 12 were downregulated ( Figure 1D and **Supplementary Table 5**)  Click here for additional data file
Genes (25): CDKN2A, CAMK2A, STAT4, UHRF1, CASP1, CAMK2B, CAMK2G, TYRO3, CYLD, EZH2, TLR3, TNFRSF10B, MAPK10, TP53I3, LEF1, DNM1L, UCHL1, MYC, TP53, BCL2L11, PYGL, MAPK9, SLC25A4, PRKAA2, CASP6
